Paper: PMC11436975 (part 1 of 3)
Source: Rummagene, which extracts columns of genes from supplementary tables. Genes are given as human symbols even where the study used another organism, and not in the table's order.

Column: 41598_2024_73003_MOESM3_ESM.xlsx-Early_potential_Activation_mole-Unnamed_1; 41598_2024_73003_MOESM5_ESM.xlsx-Table_S3-Unnamed_13; 41598_2024_73003_MOESM5_ESM.xlsx-Table_S3-Unnamed_17
Genes (510): A2M ACSL6 ACTG1 ADAM12 ADAM15 ADARB1 ADK ADRA1A AFF3 AGRP AGTR2 AIG1 AKAP12 AKIP1 AKR1D1 ALDH7A1 ALDOA ALG5 ANAPC1 ANKLE2 ANKRD26 ANXA2 AOPEP AP5M1 APAF1 ARF5 ARFGAP1 ARHGAP19 ARHGEF1 ARHGEF2 ARL13B ASH1L ASPSCR1 ATG4D AZU1 BACE2 BAHD1 BAZ1A BBX BIRC2 BPTF BRCA2 BSDC1 BTAF1 C18orf21 C1QL3 C7orf33 CA2 CA9 CACNB4 CADM1 CCDC197 CCNC CCT4 CD200 CD2BP2 CD300LB CD84 CD86 CDHR2 CELF2 CES5A CFH CFI CHCHD2 CHKA CHRM5 CKLF CLDN16 CLPSL1 CNIH3 CNPY1 COL13A1 COL2A1 COL4A2 COL6A2 COL6A6 COLEC11 COPZ1 COX15 CP CPEB3 CPLX3 CRYGS CSF1R CSN1S1 CTBS CTSF CXorf58 CYB5A CYP4B1 CYP4Z1 DCAF6 DCLRE1B DDIT4 DDX6 DEFA3 DGKZ DHODH DLG5 DNAJC30 DNM3 DPF1 DSG3 DTNA DUX4 EHMT1 EIF4E ELAVL1 ENAH ENKUR EPB41L5 EPHB2 EPN1 ETFB ETV5 EXOSC3 F11 FABP7 FAM171A1 FAM181A FAM193A FANCG FBLN7 FBXL17 FBXO4 FCGR2A FCGRT FCMR FCRL2 FITM1 FLI1 FOXM1 FUBP1 FZR1 GALNT12 GALNT9 GAS2L2 GATA1 GATD3 GLTPD2 GLUD2 GNA13 GNB2 GNG11 GPR31 GPR35 GPR87 GPRC5D GRB10 GREB1L GRINA GRM1 GRP GRXCR2 GSTA3 GSTCD GSTP1 GTF2IRD1 GZMK H3-3A HABP4 HBZ HCN3 HEATR1 HERC4 HLA-DPB1 HMG20B HMGCS2 HNRNPU HPS1 HPS3 HPS4 HPS5 HRCT1 HSP90AA1 HSPA1A HSPB6 HTATIP2 HYCC2 IGFBP2 IL18RAP IL1RN IL6ST INCENP ING2 ING3 INPP5A INTS1 INTS6 ITGB6 ITIH3 ITIH5 IYD JPT1 KCNC3 KCNJ5 KEAP1 KHDC1 KIAA1328 KIAA2013 KIF2B KIRREL1 KIRREL3 KLF2 KLHL34 KMT2A KPNA2 KRABD5 KRT2 KRT38 KRTAP19-6 KRTAP4-2 KRTDAP LAMC2 LCNL1 LGALS3 LHFPL5 LILRB4 LIMK2 LIMS3 LMOD1 LMTK1 LNP1 LRAT LRR1 LRRC38 LYST LYZL4 MALSU1 MANBAL MAP1A MAPK10 MAPK3 MAPK4 MAPK8IP3 MARS2 MAS1 MATN3 MBD1 MCM8 MCRIP2 MDM2 MDM4 MED16 MED30 MEPE METTL13 METTL2A MFSD2A MGLL MINPP1 MIPEP MMP10 MMP13 MMP16 MMP7 MOGAT2 MPL MPP2 MPV17 MRC2 MREG MROH2B MRPL19 MRPL41 MRPL46 MUC21 MUSTN1 MYADM MYNN MYPN NACC2 NANOS2 NAT8 NAXE NCAPD3 NCOA2 NEK8 NET1 NEURL2 NF1 NFKBIZ NFX1 NLE1 NLGN1 NLRC4 NOTUM NPL NUDCD2 NUDT21 OBP2A OCLN OPTC OR1B1 OR4D2 OR6C1 OR7A10 OSBPL3 P4HTM PABPN1 PAM PAQR4 PAX7 PAXIP1 PCBD1 PCDH19 PCDHB15 PCF11 PDCD2 PDIA4 PDS5A PECAM1 PF4 PFDN6 PGPEP1 PHLPP2 PIDD1 PIGK PIKFYVE PIM3 PIN1 PINK1 PKD1L3 PKNOX1 PLA2G12A PLBD1 PLCD4 PLCXD1 PLEKHA1 PLEKHA5 PLIN3 PLPP1 PLXNA1 PODXL2 POF1B POLR1F POLR3E POU4F3 PPHLN1 PPP1R18 PPP1R36 PPP1R3E PPP2CA PPP6C PRMT5 PRNP PROSER1 PROSER2 PRPF31 PRPF8 PRR5 PSCA PSMD6 PTK7 PTPN11 PTPN22 PUS7 PYGO1 RAB21 RAB27B RAB3GAP2 RABEP2 RABGGTA RALGPS2 RARRES2 RBFOX2 RBMS3 RCCD1 RHO RND3 ROPN1L RPH3A RPL7 RPS19 RPUSD1 RRAGA RSPO3 RUNX3 RYR3 SBDS SCUBE2 SDK2 SEC11C SEC14L2 SEC16A SEL1L SEMG2 SENP2 SETD5 SH3BP2 SH3GLB1 SHE SIGLEC5 SIRPG SKP2 SLC23A2 SLC25A20 SLC25A51 SLC38A11 SLC4A5 SLC5A1 SLC67A1 SLC8A1 SLFN12 SLIT3 SMAD4 SMC6 SMOX SNRPD1 SOCS6 SORCS2 SP100 SP110 SPA17 SPANXN4 SPATA7 SPDL1 SPON2 SPOUT1 SPP1 SRM SRSF11 ST3GAL6 STAC STAG2 STAT1 STRC SULT1E1 SYN2 SYNGR1 SYT10 TACR3 TAF9 TAOK2 TAS2R31 TBCCD1 TCF7 TERF1 TESK1 TFF3 TIGD5 TMC5 TMEM217 TMEM53 TMEM8B TNFRSF25 TNFRSF9 TNFSF10 TNFSF18 TNRC18 TNS2 TOMM20 TOP2B TOR1A TP53RK TRAF3IP2 TRDN TRIM24 TRIM4 TRMT1L TSHB TTC13 TTC21B TTC23L TYSND1 UBE2D1 UPF1 UQCRC2 USO1 USP16 USP26 USP35 USP6 UTP14A UXT VIM VIPR1 VNN2 VSIG10L VWA5B1 WAC WASF1 WDR76 WDR93 WFDC1 WFDC6 WIPF1 WT1 XAGE2 YIPF1 ZBED8L ZBTB47 ZBTB9 ZDHHC18 ZFP3 ZMYM4 ZNF10 ZNF175 ZNF185 ZNF490 ZNF500 ZNF510 ZNF524 ZNF667 ZNF684 ZNF75A ZNF777 ZNHIT6 ZNRF3

Column: 41598_2024_73003_MOESM3_ESM.xlsx-Early_potential_Activation_mole-Unnamed_2; 41598_2024_73003_MOESM5_ESM.xlsx-Table_S3-Unnamed_5
Genes (686): ABTB1 ACSL6 ACTG1 ACTN4 ACVR1C ADAM12 ADAMTSL3 ADARB1 ADGRE1 ADK ADRA1A ADRA2B AFF3 AGAP3 AGBL2 AGRP AGTR2 AIG1 AKAP12 AKAP5 AKIP1 AKR1D1 AKT3 ALDH7A1 ALDOA ALG5 ANAPC1 ANKRD26 ANXA2 ANXA9 AOPEP AP4M1 AP5M1 APAF1 APLN APOBEC3G APOC1 APOC4 APTX AR ARF5 ARFGAP1 ARHGAP19 ARHGEF2 ARHGEF7 ARL13B ASH1L ASPSCR1 ATG4D ATP6V0D1 AZU1 BAHD1 BANK1 BAZ1A BBX BEND4 BEST1 BKGD BPTF BRCA2 BROX BTAF1 C18orf21 C19orf12 C1QL3 C1QTNF3 C4orf17 C7 C7orf33 CA2 CA9 CACNB4 CBFA2T2 CBR3 CCDC197 CCDC54 CCDC85B CCM2L CCT4 CD200 CD2BP2 CD300LB CD84 CD86 CDHR2 CDK5 CEACAM5 CEACAM6 CELF2 CELF5 CENPH CEP55 CES5A CFH CFI CHCHD2 CHKA CHRM5 CHRNA5 CKLF CLASP2 CLDN16 CLPSL1 CMPK1 CNIH3 CNPY1 COL11A2 COL2A1 COL4A2 COL6A2 COL6A6 COL8A1 COPZ1 COQ9 COX15 CP CPEB3 CPED1 CPLX3 CREB3L2 CRYGS CSF1R CSN1S1 CT83 CTBS CTSF CTSS CX3CL1 CXADR CYB5A CYP4B1 CYP4Z1 CYP7A1 DCAF13 DCAF6 DCLK2 DCLRE1B DDIT4 DDX6 DEFA3 DGAT1 DGKZ DHODH DLG5 DMRT1 DNAJA3 DNAJC10 DNAJC30 DNHD1 DNM3 DPF1 DRC11 DSCC1 DSG3 DTNA DUX4 EEIG1 EFCAB7 EFHB EFNA2 EHMT1 EIF1 EIF3E EIF4E ELAVL1 ENAH ENKUR ENTPD5 EPB41L1 EPB41L5 EPHB2 EPN1 ERAL1 ERMN ETF1 ETFB ETV5 EXOSC3 F11 FABP7 FAM171A1 FAM181A FAM193A FAM9C FANCG FBLN7 FBXL17 FBXO4 FCGR2A FCMR FCRL2 FGF1 FGF21 FITM1 FKBP9 FLI1 FLNC FOXK2 FTO FUBP1 FZR1 GABRQ GALM GALNT12 GALNT9 GAS2L1 GATA1 GATD3 GCKR GIPR GLOD5 GLTPD2 GLUD2 GMEB1 GNA13 GNB2 GNB5 GNG11 GPR31 GPR35 GPR78 GPR87 GPRC5D GRB10 GREB1L GRIA4 GRINA GRM1 GRP GRXCR2 GSTA3 GSTCD GSTO1 GSTP1 GTF2IRD1 GUCA1A GUCD1 GZMK H3-3A HABP4 HAUS2 HBZ HCAR2 HCN3 HEATR1 HERC4 HLA-DPB1 HMG20B HMGCS2 HNRNPU HPS1 HPS3 HPS4 HPS5 HRCT1 HSP90AA1 HSPA1A HSPB6 HTATIP2 HTR1D HYCC2 IFIH1 IGFBP2 IKZF5 IL18RAP IL1RN IL6ST IMPDH1 ING2 ING3 INPP5A INPP5E INTS1 IRF3 ITGB6 ITIH3 ITIH5 IYD JPT1 KAT8 KCNC3 KCNJ5 KCNJ6 KCNU1 KDELR1 KEAP1 KHDC1 KHNYN KIAA1328 KIAA2013 KIF2B KIR2DS4 KIRREL1 KIRREL3 KLF2 KLHL34 KMT2A KPNA2 KRABD5 KRT38 KRTAP19-6 KRTAP21-1 KRTAP4-2 KRTAP4-7 KRTDAP LAG3 LAMC1 LAMC2 LAMTOR1 LARP1B LCNL1 LGALS3 LHFPL5 LILRB4 LIMK2 LMOD1 LMTK1 LNP1 LRAT LRR1 LRRC38 LYPLA1 LYZL4 M1AP MALSU1 MANBAL MANEA MAP1A MAP3K2 MAPK10 MAPK3 MAPK4 MAPK8IP3 MAPKAP1 MARS2 MAS1 MATN3 MBD1 MCM8 MCRIP2 MDH1 MDM2 MDM4 ME3 MED16 MED30 MED4 MEPE METTL13 METTL2A MFSD2A MGLL MINPP1 MIPEP MMGT1 MMP10 MMP13 MMP16 MOGAT2 MPL MPP2 MPPED2 MPV17 MRC2 MREG MROH2B MRPL19 MRPL41 MUC21 MUSTN1 MYADM MYNN MYO1C MYOF MYPN NACC2 NANOS2 NAT8 NCAPD3 NEK8 NET1 NEURL2 NF1 NFKBIZ NFX1 NHLRC2 NKX6-1 NLE1 NLGN1 NLRC4 NOX4 NPL NPY2R NR1I2 NUDCD2 NUDT21 OCLN OGDHL OPTC OR1B1 OR2L3 OR4D2 OR5AC2 OR6C1 OR7A10 OSBPL3 OTUD7A P4HTM PABPC1L PABPN1 PAM PAQR4 PAX7 PAXIP1 PCBD1 PCDH11Y PCDH19 PCDHB11 PCDHB15 PCF11 PDCD2 PDE10A PDIA4 PDS5A PECAM1 PEG10 PEX14 PEX6 PFDN6 PGPEP1 PHLPP2 PIDD1 PIGK PIKFYVE PIM3 PIN1 PINK1 PITRM1 PKD1L3 PKDREJ PKMYT1 PKNOX1 PKP2 PLA2G12A PLAAT4 PLBD1 PLCD4 PLCXD1 PLEKHA1 PLEKHA5 PLIN3 PLPP1 PLPPR5 PLXNA1 PODXL2 POF1B POFUT1 POGLUT2 POLR1F POLR2C POLR3E POLR3G POU4F3 PPHLN1 PPP1R18 PPP1R36 PPP1R3E PPP2CA PPP6C PRKCD PRMT5 PRNP PROSER1 PRPF31 PRPF8 PRR5 PSMD6 PTH2R PTK7 PTPN11 PTPN22 PTPRJ PYGO1 RAB11FIP1 RAB21 RAB27B RAB3GAP2 RABEP2 RABGGTA RACGAP1 RALGPS2 RARRES2 RASGRP4 RBAK RBFOX2 RBL1 RBMS3 RHO RIOK2 RND3 RNF17 ROPN1L ROR1 RPH3A RPL10 RPL7 RPS19 RPUSD1 RPUSD4 RRAGA RRAS2 RS1 RTEL1 RUNX3 RYR3 SACS SARDH SAXO1 SBDS SCML4 SCUBE2 SDK2 SEC11C SEC14L1 SEC14L2 SEC16A SEL1L SEMG2 SERPINB7 SETD5 SFRP1 SGSH SH3BP2 SH3GLB1 SHE SIGLEC5 SIRPG SKP2 SLC10A4 SLC23A2 SLC24A2 SLC25A20 SLC25A51 SLC38A11 SLC4A5 SLC5A1 SLC67A1 SLFN12 SLIT3 SMAD3 SMAD4 SMC6 SMOC1 SMOX SNRPD1 SOCS4 SOCS6 SORCS2 SOS2 SP100 SP110 SP3 SPA17 SPAG11B SPANXN4 SPATA7 SPDL1 SPON2 SPOUT1 SPRR3 SPTBN2 SRM SRRT SRSF11 ST3GAL6 STAC STAG2 STAT1 STAT6 STIM1 SULT1E1 SULT6B1 SYN2 SYNGR1 SYPL1 SYT10 TACR3 TAF9 TAOK2 TAS2R31 TBCCD1 TCEAL8 TCF25 TCF7 TCP1 TENT5A TERF1 TERT TESK1 TFF3 TIGD5 TMC5 TMEM217 TMEM43 TMEM53 TMEM8B TNFRSF25 TNFRSF9 TNFSF10 TNFSF18 TNNI1 TNRC18 TNS2 TOMM20 TOP2B TOR4A TP53 TP53RK TRAF3IP2 TRAM1 TRAM1L1 TRDN TRIM24 TRIM4 TRMT1L TSHB TSLIG3B TTC13 TTC21B TTC23L TYSND1 UBE2D1 UGT2B7 UPF1 UQCRC2 USO1 USP10 USP16 USP26 USP35 UTP14A UXT VAT1L VIM VIPR1 VNN2 VSIG10L VWA5B1 WAC WASF1 WDR33 WDR76 WDR93 WFDC1 WFDC6 WIPF1 WIPI2 WT1 XAGE2 XAGE3 YIPF1 ZBED8L ZBTB4 ZBTB9 ZFP3 ZMAT1 ZMAT3 ZMYM4 ZNF10 ZNF124 ZNF175 ZNF185 ZNF275 ZNF337 ZNF490 ZNF500 ZNF510 ZNF524 ZNF568 ZNF586 ZNF587 ZNF684 ZNF75A ZNF777 ZNHIT6 ZNRF3

Column: 41598_2024_73003_MOESM3_ESM.xlsx-Early_potential_Activation_mole-Unnamed_3
Genes (192): ACSL6 ACTG1 ADAM12 ADARB1 AGRP AIG1 AKIP1 ANAPC1 ANXA2 AP5M1 APAF1 ARF5 ARL13B ASH1L BAHD1 BAZ1A BBX BRCA2 BTAF1 CCT4 CD84 CD86 CDHR2 CFH CLDN16 COPZ1 CRYGS CSN1S1 CYB5A DDX6 DEFA3 DGKZ DLG5 DSG3 EHMT1 EIF4E ELAVL1 ENKUR EPB41L5 ETFB FABP7 FANCG FBLN7 FCRL2 GNA13 GNB2 GRB10 GREB1L GRM1 GSTA3 GSTCD GSTP1 HEATR1 HLA-DPB1 HMGCS2 HNRNPU HPS1 HPS3 HRCT1 HTATIP2 HYCC2 IGFBP2 IL6ST ING2 INPP5A INTS1 ITIH3 ITIH5 JPT1 KCNJ5 KHDC1 KIAA2013 KIF2B KLHL34 KPNA2 KRT38 KRTAP19-6 KRTAP4-2 KRTDAP LAMC2 LGALS3 LHFPL5 LILRB4 LMOD1 LMTK1 LNP1 LRAT LRRC38 MANBAL MAS1 MCRIP2 MDM4 MEPE MFSD2A MIPEP MMP10 MMP13 MMP16 MPL MPP2 MRC2 MREG MRPL19 MUC21 MYADM MYPN NANOS2 NAT8 NCAPD3 NF1 NFKBIZ NFX1 NLE1 P4HTM PABPN1 PAXIP1 PDIA4 PFDN6 PIGK PINK1 PKNOX1 PLA2G12A PLCD4 PLEKHA1 PLPP1 PLXNA1 PODXL2 POU4F3 PPHLN1 PPP1R18 PTK7 PTPN11 PTPN22 PYGO1 RABEP2 RARRES2 RBFOX2 RHO RND3 ROPN1L RPH3A RPS19 RPUSD1 RUNX3 RYR3 SBDS SCUBE2 SEMG2 SHE SLC23A2 SLC25A51 SLC5A1 SLC67A1 SMAD4 SMC6 SORCS2 SP110 SPA17 SPDL1 SRSF11 ST3GAL6 STAC STAG2 SYN2 TACR3 TERF1 TFF3 TMEM217 TMEM8B TNFRSF25 TNFRSF9 TNFSF18 TNRC18 TNS2 TOP2B TRIM4 TSHB TTC23L UPF1 UQCRC2 USO1 USP16 USP35 UTP14A VSIG10L WDR93 WFDC1 YIPF1 ZFP3 ZNF10 ZNF500 ZNRF3

Column: 41598_2024_73003_MOESM4_ESM.xlsx-Hoja1-Unnamed_1
Genes (124): ACTG1 ADAM12 ADARB1 AGRP AIG1 ANAPC1 AP5M1 ARF5 ARHGEF2 ARL13B ASH1L BAZ1A BBX BRCA2 C19orf12 CBR3 CCT4 CD86 CDHR2 CFH COL8A1 COPZ1 CYB5A DDX6 EHMT1 EIF4E ELAVL1 ENKUR ETFB FANCG FBLN7 FCRL2 FGF21 GAS2L2 GRB10 GRM1 HLA-DPB1 HPS3 HTR1D IGFBP2 IL6ST INTS1 ITIH3 KCNJ5 KHDC1 KIF2B KLHL34 KPNA2 KRT38 KRTAP19-6 LAMC2 LHFPL5 LILRB4 LNP1 LRAT LRRC38 MANBAL MAS1 MDM4 MFSD2A MIPEP MMP10 MMP16 MPL MRC2 MRPL19 MYADM MYPN NCAPD3 NFKBIZ NFX1 P4HTM PAXIP1 PKNOX1 PLA2G12A PLEKHA1 PLPP1 PLXNA1 PODXL2 PPHLN1 PPP1R18 PTPN22 PYGO1 RABEP2 RHO RND3 RPH3A RTEL1 SBDS SHE SLC23A2 SLC67A1 SMAD4 SNX22 SORCS2 SP110 SP7 SPDL1 SRSF11 STAC STAG2 SYN2 TACR3 TERF1 TFF3 TMEM217 TMEM8B TNFRSF25 TNS2 TRIM4 TTC23L UPF1 USO1 USP10 USP16 USP35 UTP14A VSIG10L WDR93 WFDC1 YIPF1 ZFP3 ZNF10 ZNF500

Column: 41598_2024_73003_MOESM5_ESM.xlsx-Table_S3-Shared_genes_between_the_different_studies_related_to_figure_2
Genes (503): ABL1 ABTB1 ACAA1 ACAT2 ADAM17 ADAT1 ADCY2 ADNP ADORA2A ADPRM AFDN AICDA AKAP13 ALAS1 ALDH8A1 ANKLE2 AP2A2 APLP1 APOBEC3B ARF1 ASAP1 ATF1 ATG14 ATP2A2 ATP6V1B2 ATP7A ATP8A2 AVPR1A B4GALT3 B4GALT5 BASP1 BATF BAZ1A BCL2L1 BECN1 BEX2 BIRC2 BMF BMI1 BMP1 BMPR1A BMX BPTF BRD2 BRF1 BZW2 C18orf21 C19orf53 C1QB C1QTNF7 C22orf31 C3 C8B CALR CAND1 CARD10 CARD14 CASP3 CCDC47 CCDC6 CCKAR CCL4 CD244 CD28 CD3D CD40LG CD7 CD70 CD83 CDC34 CDC42EP3 CDC73 CDIPT CDK13 CDK4 CELF3 CENPF CEPT1 CFAP298 CHD1 CHEK2 CHMP1A CHORDC1 CHP1 CITED1 CKAP2 CLCN1 CLCN6 CLCNKB CLK1 CLPS CLTA CLTCL1 CMA1 CNOT4 CNOT8 COA3 COX7A2 CRAT CRCP CRTAM CSF1 CSF2 CSH1 CSMD1 CSNK1A1 CSNK1D CSNK1G1 CST5 CTIF CTNNBIP1 CTNND1 CTPS1 CTSD CTSW CTTN CUL5 CYP27B1 CYP3A43 DAXX DAZAP2 DBH DDOST DDX1 DDX21 DEDD DESI1 DIABLO DIS3 DNAJC2 DNASE1 DNM2 DPYSL4 DRC2 DTNA DUSP10 DUSP2 DXO EFTUD2 EGR2 EGR4 EHD3 EHD4 EHF EIF2AK3 EIF3A EIF3J EIF4A1 ELAC1 ELK1 ELK3 ELOB ELOVL2 EMD EMILIN1 ENSA ENTR1 ENY2 EPB41L3 ERCC2 ERH EVI2A F5 FAM53C FBXO5 FCRL3 FES FOSB FOSL2 FOXA2 FUBP3 FXR2 GABARAPL2 GABPA GABRA3 GABRP GADD45B GAL3ST2 GAR1 GCGR GCNT1 GEM GFPT1 GIGYF2 GIPC1 GJB2 GLE1 GLS GMEB1 GMFB GNAI2 GNG2 GNL2 GOLGA4 GP1BA GPD1 GPM6B GPS1 GPS2 GREM1 GRIK3 GRM4 GTPBP1 GULP1 H1-10 HAPSTR1 HCST HEBP1 HIKESHI HLA-G HMGN3 HMGXB4 HNRNPA1 HPR HSD17B8 HSPA1B HSPA4 HSPA5 ICOS IER3 IER5 IGFBP4 IKZF1 IL13RA1 IL16 IL18R1 IL1RAP IL2 IL7R ILF3 ING3 INPP5A INPP5J IRS2 JAG2 JUNB JUND KALRN KAT2A KCNAB1 KCNIP1 KCNN3 KLF13 KLF5 KLF9 KLRG1 KRIT1 KRR1 KRT23 KRT34 LAGE3 LAIR2 LAMP1 LCP2 LENG1 LENG8 LGALS2 LGALS7 LIF LIG1 LILRA3 LMO2 LRRC2 LRRC8D LSM10 LUC7L3 LYPD3 MACROD1 MAEA MAGEC1 MAGED2 MAN1C1 MAP3K2 MAP3K8 MAPK6 MAPKAPK3 MAST2 MCL1 MED17 METAP2 MFHAS1 MGAT2 MLXIP MMP15 MOSPD1 MRPL20 MRPL33 MRPS34 MSH6 MTF1 MYBBP1A NAB2 NARF NBL1 NCALD NDRG4 NFYA NIFK NKIRAS2 NKX2-1 NOSIP NOTCH2 NPC1 NPR2 NR1D2 NR4A1 NR4A2 NRP1 NXF1 NXPH3 OR7E24 OSBP OSGIN1 PAF1 PALM2AKAP2 PATZ1 PAX6 PAX9 PCBP2 PCNT PEA15 PELI1 PER1 PEX12 PFKFB2 PFKFB3 PGAM1 PGF PGLS PGRMC1 PHEX PHF1 PI4K2A PIF1 PKM PLA2G2A PLAGL2 PLEKHA3 PMEPA1 PMF1 POGLUT1 POLH PPARD PPIF PPP1R15B PPP1R16B PPP1R1A PPP3CA PPP3R1 PPP4R3A PPP6C PRDX2 PREP PRKD3 PRPS1 PRPS2 PRRT1 PSMB3 PTPN1 PTPN2 PTPN22 PTPN7 PUF60 PXDN RAB27A RAB7A RAN RAP1GDS1 RBM8A REEP6 RELB RGS11 RHOC RIOK1 RNASE6 RNF138 RNF2 RNF25 RNF4 RPIA RPL17 RPL36 RPL8 RPP14 RPS15A RPS6KA2 RPS6KA5 RPS6KB2 RREB1 RRN3 RWDD1 SACS SAMSN1 SCML1 SCUBE2 SDCBP SEC24A SELENOP SEM1 SEMA3E SERBP1 SERPINB5 SERPINF1 SETDB2 SFN SFTPD SGTA SH3KBP1 SIAH2 SIRT1 SIX2 SLC19A2 SLC22A6 SLC29A2 SLC2A3 SLC2A5 SLC2A8 SLC6A6 SLC7A4 SLC7A8 SLCO3A1 SMAD9 SMARCA5 SMARCAL1 SMURF1 SMYD5 SNAPC1 SNAPIN SNRPF SNX8 SOX2 SP2 SPAG9 SPDEF SPINK5 SRF SSBP2 STAM STAT5A STIP1 SUCO SYNC SYNGR4 SYTL2 TAF13 TAF1B TDP1 TENT4A TET2 TH THAP12 TIAM2 TIMM23 TIMM44 TLNRD1 TMED2 TMEM50B TNFAIP1 TNFAIP8 TONSL TOPBP1 TRAF1 TRHDE TRIAP1 TRIM33 TRIM44 TSHZ2 TSPAN8 TSPYL1 TUBA4A TUBB TWF1 UBD UBE2A UBE2D3 UBE2E1 UCHL3 UFD1 UHRF1 UQCRFS1 URB2 UROS USE1 USP12 USP16 VAPB VASH1 VPS35 WDR46 WFDC2 WNT7A XPR1 YAF2 YARS1 ZBTB16 ZBTB35 ZEB1 ZNF143 ZNF239 ZNF275 ZNF770 ZP3 ZPR1

Column: 41598_2024_73003_MOESM5_ESM.xlsx-Table_S3-Unnamed_1; 41598_2024_73003_MOESM5_ESM.xlsx-Table_S3-Unnamed_9
Genes (281): ACSL6 ACTG1 ADAM12 ADAM15 ADAM22 ADAMTS5 ADARB1 ADCY9 AGRP AIG1 AKIP1 AKT1S1 ANAPC1 ANGPTL4 ANXA2 AP5M1 APAF1 APOL6 ARF5 ARHGAP40 ARL13B ASH1L ATP1B1 BACE2 BAHD1 BAZ1A BBX BRCA2 BSDC1 BTAF1 C12orf42 C1orf226 CADM1 CATSPERD CCDC57 CCNC CCT4 CD84 CD86 CDHR2 CES1 CFB CFH CHIC2 CLDN16 COL13A1 COPZ1 CPNE9 CRYGS CSN1S1 CXorf58 CYB5A DDX6 DEFA3 DGKZ DIPK2B DLG5 DSG3 EDNRB EHMT1 EIF4E ELAVL1 ENKUR ENPP1 EPB41L1 EPB41L5 EPC1 ETFB FABP7 FADS1 FANCG FBLN7 FCGR2B FCGRT FCRL2 FGF21 FMOD FOSL1 FOXM1 GABARAPL2 GNA13 GNB2 GPR34 GRB10 GREB1L GRM1 GSTA3 GSTCD GSTP1 GUCY1A1 HEATR1 HLA-DPB1 HMGCS2 HNRNPH2 HNRNPU HPD HPS1 HPS3 HRCT1 HTATIP2 HYCC2 IGF1 IGFBP2 IL6ST ING2 INPP5A INTS1 INTS6 ITIH3 ITIH5 JPT1 KCNH1 KCNJ5 KHDC1 KIAA2013 KIF2B KLHL24 KLHL34 KPNA2 KRT38 KRTAP19-6 KRTAP4-2 KRTDAP LAMC2 LENG8 LGALS3 LHFPL5 LILRB4 LIMS3 LMOD1 LMTK1 LNP1 LRAT LRRC38 M1AP MANBAL MAS1 MCRIP2 MDM4 MED23 MEPE MFSD2A MIPEP MMP10 MMP13 MMP16 MPL MPP2 MRC2 MREG MRPL19 MRPL46 MUC21 MYADM MYPN NANOS2 NAT8 NAXE NCAPD3 NCOA2 NF1 NFKBIZ NFX1 NLE1 NOP14 NOTUM NUDT8 OBP2A OR10W1 OR51S1 P4HTM PABPN1 PARN PAXIP1 PCNT PDC PDIA4 PF4 PFDN6 PFKL PHYHIP PIGK PINK1 PKNOX1 PLA2G12A PLCD4 PLEKHA1 PLPP1 PLXNA1 PODXL2 POU4F3 PPHLN1 PPP1R18 PROSER2 PSCA PSME3IP1 PTK7 PTPN11 PTPN22 PYGO1 RABEP2 RAD21 RARRES2 RBFOX2 RCCD1 RHO RIF1 RND3 RNF220 ROPN1L RPH3A RPS19 RPUSD1 RUNX3 RYR3 SBDS SCUBE2 SEMG2 SENP2 SERPING1 SHE SLC23A2 SLC25A51 SLC5A1 SLC67A1 SLC8A1 SMAD4 SMC6 SMIM29 SMPD1 SORCS2 SP110 SP7 SPA17 SPDL1 SRP54 SRSF11 SSX3 ST3GAL6 STAC STAG2 SYCE3 SYN2 TACR2 TACR3 TCEAL8 TERF1 TFF3 TMEM217 TMEM8B TNFRSF25 TNFRSF9 TNFSF18 TNRC18 TNS2 TOP2B TOR1A TRIM4 TSHB TTC23L UBE2E2 UPF1 UQCRC2 USO1 USP16 USP35 USP6 UTP14A VBP1 VSIG10L WDR93 WFDC1 YIPF1 ZBTB47 ZDHHC18 ZFP3 ZFP30 ZNF10 ZNF500 ZNF667 ZNRF3

Column: 41598_2024_73003_MOESM5_ESM.xlsx-Table_S3-Unnamed_2
Genes (6): BAZ1A GABARAPL2 INPP5A LENG8 PTPN22 USP16

Column: 41598_2024_73003_MOESM5_ESM.xlsx-Table_S3-Unnamed_4
Genes (578): ABCA2 ABCG2 ABHD16A ABL1 ABO ACAA1 ACTR1B ACTR3 ADCY2 ADNP ADRA1D ADSS2 AGPS AGRP AICDA AIRE AKAP13 AKR1C3 ALAS1 ALDH8A1 ALPP ANK1 ANKRD2 AP2A2 AQP6 AR ARAF ARF1 ARF6 ARFGAP1 ARHGEF11 ARL4D ARR3 ARRB2 ART1 ASAP1 ASIC3 ASNS ATG14 ATP1B2 ATP5PF ATP6V1B2 B4GALNT1 BAK1 BAP1 BATF BCAP29 BCAT1 BCL7A BDP1 BECN1 BEX3 BICRA BIRC2 BLNK BMF BMP1 BMP4 BMPR1A BRF1 BTF3 C18orf21 C19orf53 C1GALT1 C22orf23 C22orf31 C2CD2 C3 C4BPB CA7 CACNA1G CALM2 CARD10 CASP2 CCDC6 CCKAR CCL4 CCN4 CCPG1 CD28 CD3D CD68 CD7 CD70 CDA CDC25A CDC34 CDIPT CDK14 CDK4 CELSR3 CENPF CENPN CHAF1A CHD4 CHDH CHRNA2 CHST10 CKAP2 CKB CLCN6 CLDN4 CLK1 CLOCK CNN1 CNOT3 CNOT8 CNOT9 CNTFR CNTROB COA3 COL4A1 COL5A2 COL6A1 COL6A3 COLEC10 COPS3 COX7A2 COX7B CPNE6 CRB1 CRCP CREB1 CRTAM CRYGS CRYM CSF1 CSMD1 CSNK2B CSRP1 CST5 CST7 CSTF2 CTAG1B CTNNBIP1 CTSD CXXC1 CYP4F11 DCTN2 DDR1 DDR2 DDX20 DDX50 DEDD DENND11 DERL2 DHDH DHX38 DIAPH3 DLG2 DLL1 DNA2 DNAJC2 DNMT3A DNTTIP1 DPP6 DPT DPYSL4 DRAP1 DSC3 DUOX1 DUSP2 DVL2 DYRK1B EFNB3 EFS EFTUD2 EGR2 EHD4 EIF2AK3 EIF3J EIF4A1 EIPR1 ELAC1 ELAC2 ELAVL4 ELF1 ELN ELOB ELOVL2 EMD EPB41L3 EPHB2 EPPK1 EPX ESRRB FAM107A FAM3B FAT2 FBXO5 FCAMR FCRL3 FERRY3 FETUB FGD1 FJX1 FOSB FOSL2 FOXN3 FRAT1 FTL FXN FXR2 GABPA GABRP GALNT2 GALT GATA6 GC GCGR GCNT1 GEMIN4 GFRA1 GIPC1 GJA8 GJB2 GLDC GLIPR1 GLS GNAI2 GOLIM4 GPAA1 GPD1 GPS1 GPSM3 GRM4 GSDME GSN GTPBP4 GUK1 H1-10 HAX1 HBS1L HCCS HEBP1 HGS HLA-DQA1 HMG20B HMGA2 HMGN3 HMGXB4 HOXA2 HOXD9 HPR HSD17B8 HSPA1B HSPA5 HTR3A ICAM1 IDUA IL13RA1 IL16 ILF3 ING3 INIP INPP5A INPP5J ITGA2B ITGA7 ITPKC JAG2 JUNB JUND KAT2A KCNC3 KCNIP1 KCNIP3 KCNJ8 KCNK3 KCNK9 KCNMB1 KCTD10 KDELR1 KIF13A KIF1A KLF11 KLF13 KLF9 KLHDC2 KLHL3 KLK2 KRT31 KRT71 KRTAP5-9 LAIR2 LAMP1 LDB2 LDB3 LGALS13 LGALS8 LHB LHFPL6 LIF LILRA3 LPP LRP5 LRRC8D LSR LUC7L LY6H MACROD1 MAEA MAGED4 MAML3 MAN1A1 MAP3K1 MAP3K11 MAP3K13 MAP3K8 MAP4K2 MAPK6 MAPKAPK3 MAST2 MCOLN1 ME3 MED4 METAP2 MFAP3 MMP15 MOSPD1 MPL MPP1 MR1 MRPL10 MRPL33 MRPL42 MRPL51 MRPS34 MS4A2 MSH6 MSN MT1H MT3 MTF1 MYG1 MYL1 MYOZ1 NCOA2 NDEL1 NDRG4 NFATC4 NFYA NGF NHLH1 NKRF NKX2-1 NLN NMNAT1 NMRK2 NPY NR1D2 NR2C1 NRL NRP2 NUDT9 NUF2 NUFIP1 NUP62 NXF1 OR1K1 OSBP OSGIN1 OSM OSTF1 P3H4 PABPC1 PAX2 PAX6 PBRM1 PCBD1 PDGFRA PDYN PEA15 PEX12 PEX6 PFKFB3 PFKP PGF PGLS PGRMC1 PHEX PI4K2A PIK3R2 PITX1 PKIA PLAU PLEKHA3 PLEKHA4 PLEKHO2 PLOD3 PLP2 PMF1 POGLUT1 POP5 POR PPAT PPIF PPP1R15B PPP3CA PPP4C PPP4R2 PPP5C PRAF2 PRDM1 PRKCD PRKCSH PRM1 PRMT5 PROC PRODH2 PROX1 PRPS1L1 PRPS2 PRRC2B PSMC4 PSMD13 PSMD3 PSTPIP1 PTH1R PYY RAB27A RAG2 RAMP3 RANBP3 RBM4 RCN1 RDH5 RECQL4 REG4 REN RNASE3 RNF138 RNF25 RNF4 RORA RPIA RPL22 RPL36 RPRM RPS18 RPS6KA2 RRAGA RRN3 RTCB SAC3D1 SAMHD1 SAMSN1 SCAP SCG3 SCMH1 SCML1 SCO1 SCUBE2 SDCBP SDF4 SEC13 SEM1 SENP3 SERBP1 SERPINA3 SERPINF1 SFN SFRP2 SFTPB SGTA SH2D2A SLC12A6 SLC18A2 SLC1A4 SLC22A6 SLC29A2 SLC43A1 SLC5A2 SLC6A2 SLC6A20 SLC6A6 SLC7A4 SLC7A8 SLC9A3 SLCO3A1 SMARCA2 SMARCAL1 SNAPC1 SNCA SNTB1 SNX8 SOCS3 SOD3 SOX11 SOX2 SP2 SPAG9 SPINK5 SPTBN4 SSBP2 SSU72 ST3GAL1 STC1 STIM1 STK4 STX1A SUCO SULT4A1 SUPT16H SURF2 SYCP2 SYNGR4 SYS1 TAF13 TATDN1 TBXA2R TFR2 TGM7 TH THRSP TIMM23 TK1 TMED2 TMED3 TMEM60 TNFRSF13B TNFRSF1B TNPO2 TONSL TRHDE TRIM15 TRIM33 TRIM44 TRIP10 TSHZ2 TSPAN32 TSPAN7 TSPAN8 TWF1 UBA1 UBD UBE2A UCHL3 UQCRFS1 URB2 UROS USP12 USP16 USP20 USP9X UTP6 UXT VAMP2 VASH1 VEZF1 VIL1 VILL VSIR VTN WDR46 WFDC2 WNT7A XPR1 YAF2 YKT6 ZBTB16 ZEB1 ZFYVE9 ZMYND11 ZNF107 ZNF143 ZNF148 ZNF189 ZNF224 ZNF239 ZNF24 ZNF275 ZNF35 ZNF354A ZNF384 ZNF581 ZPR1 ZSWIM8

Column: 41598_2024_73003_MOESM5_ESM.xlsx-Table_S3-Unnamed_6
Genes (18): AGRP AR ARFGAP1 CRYGS EPHB2 HMG20B ING3 INPP5A KCNC3 KDELR1 ME3 MPL PEX6 PRKCD STIM1 USP16 UXT ZNF275

Column: 41598_2024_73003_MOESM5_ESM.xlsx-Table_S3-Unnamed_8
Genes (567): ABCC3 ABCC4 ABHD2 ACADS ACTR1B ADAM17 ADAMDEC1 ADCY8 ADORA2A AIMP1 AK2 AKAP8 AKT2 ALDH9A1 ALDOC ANAPC10 ANKRA2 ANXA6 AP3B1 AP3S2 ARAP2 ARF3 ARFGAP1 ARFGEF2 ARHGAP6 ARHGAP8 ARID3B ARID4B ARPP19 ARTN ASAP1 ASGR1 ATF1 ATF5 ATP1B1 ATP2A1 ATP2B1 ATP2C1 ATP5MC2 ATP5PF ATP7A ATXN10 B4GALT1 BAAT BACH1 BACH2 BAIAP3 BCAS2 BCKDHB BCL10 BCL2L13 BCL6 BICRAL BIK BIN3 BLTP1 BMI1 BRD2 BRWD1 BSG BTD BYSL C18orf21 C1GALT1 C1QB C1S CA14 CACNA1C CALU CAPN6 CARHSP1 CARS1 CBFB CCL4 CCND1 CCND2 CCNE2 CCR1 CD3D CD6 CDC37L1 CDK14 CDK17 CELSR2 CENPB CEP104 CFH CHRNA2 CILP CIRBP CISD1 CLCNKB CLEC2B CLEC5A CLIC1 CMPK1 CNOT7 CNTNAP2 COL5A2 COMT COQ7 CORO1A CPD CRLF1 CRY1 CSF2 CSH1 CSRNP2 CTNNAL1 CTNNBL1 CTSL CUL5 CYBB CYTH2 CYYR1 DAB1 DAP3 DARS1 DCAF8 DCC DCP1A DCTN3 DDIT3 DDR2 DDX1 DDX20 DDX52 DERL2 DHCR24 DHFR DHX9 DLG2 DMTN DNAJB11 DONSON DPT DUSP11 DYNLL1 EAPP ECE1 EEF1A1 EHD1 EIF1B EIF2AK3 EIF2B3 EIF3A EIF3G EIF3K EIF3L EIF3M EIF4E EIF4G2 ELL ELMO1 EMP2 EMP3 ENC1 ENPP2 ENY2 ERBIN ERCC2 ERLIN2 ESRRB ETNPPL ETS2 EWSR1 EXOC3 EXOC6 EXOSC1 FAF1 FAM120B FAM149B1 FAM3B FAM50A FAN1 FAS FASN FBL FHOD1 FLT3LG FOLR1 FRG1 FUBP3 GABPB1 GATA3 GATA6 GGCX GGNBP2 GJC2 GLRX3 GNL2 GOLGA3 GOLIM4 GOSR2 GPX4 GRIK3 GSDMC GTF2F2 GTF2H3 GTF3C2 GTPBP4 GTPBP8 GUK1 GYS1 H2AC8 H3C6 HBP1 HDAC8 HIVEP1 HIVEP2 HMGA1 HMGXB4 HNRNPK HOOK2 HOXA2 HOXC6 HP1BP3 HSPA9 HTR2B HTRA3 HUWE1 HYPK ICAM2 IDO1 IFIH1 IFNGR2 IKZF5 IL15RA IL2 IL2RA IL32 IL4R INCENP ING2 ING3 INPP1 IP6K2 IQGAP1 ITGB2 ITM2B ITSN2 KAT5 KCND1 KCNH6 KCNJ6 KCNK5 KCNMB3 KDSR KHNYN KIAA1143 KLF13 KLF8 KLHL7 KLRC3 KPNB1 KRAS KRIT1 KRR1 KRT86 LAMTOR2 LANCL1 LANCL2 LAT2 LATS1 LCK LEPR LGALS2 LIN37 LPIN1 LRP1B LRRC8D LTA LTBR LUC7L3 LY96 LYN LYRM4 MAF MAG MAGEB3 MAP2K3 MAP3K2 MAP7 MAPK3 MAPK4 MAPK6 MAPKAPK5 MAPRE2 MBD4 MCTS1 MEF2D METAP2 MFAP5 MFN2 MIF MLLT6 MMADHC MOSPD1 MPDU1 MRPL11 MRPL33 MRPL45 MRPS23 MSH2 MSN MT2A MTF2 MUC4 MXI1 MYCL MYD88 MYL3 NAB1 NCOA2 NDE1 NDRG4 NDUFB7 NDUFV1 NECAB3 NECTIN2 NEDD1 NFKB1 NFYB NHLH1 NHP2 NINJ1 NIPSNAP1 NIT2 NLRP1 NMRAL1 NMT1 NOP14 NOP56 NOP58 NPTN NR1H3 NRIP3 NUCB1 NUCB2 NUDT1 NUMB NUP54 NUP58 NXF1 NXT2 OLIG2 OS9 OSR1 OXR1 P2RX1 P2RX7 PA2G4 PARN PAX6 PCDHB2 PCOLCE PCTP PDCD7 PDE7A PDGFA PDK3 PELO PER1 PER2 PEX11A PEX19 PFKM PFKP PGK1 PIGK PIK3C2B PIM2 PLAA PLAU PLCG2 PLEKHA1 PLEKHA4 PLGRKT PLPBP PLVAP PMF1 POFUT1 POGLUT1 POLR2C POPDC1 POU2AF1 PPEF2 PPIF PPIG PPOX PPP1R11 PPP1R16B PPP2R2A PPP2R5C PRCC PRDM4 PRMT5 PROK1 PRRC2A PSEN2 PSMA4 PSMA5 PSMC3 PSMC3IP PSMC4 PSME3 PSPH PTH PTMA PTP4A1 PTPN12 PTPN22 PTPN6 PTPN7 PTPRD PTPRE PUDP PWP2 PXMP4 QPCT RAB34 RAP1A RASAL2 RASSF2 RBAK RBM7 RELA RENBP RGCC RGL2 RGPD8 RGS10 RGS2 RIPK1 RNF24 RNF6 RP2 RPL26L1 RPL7A RPS11 RPS25 RPS28 RPSA RRP12 RTL8C S100A10 SCAMP3 SCNN1G SDHA SEC22B SEC61B SEH1L SEL1L SEM1 SEMA4G SENP1 SEPTIN7 SERF1A SERPINB8 SERTAD1 SF3B3 SH2B3 SHMT2 SIAH1 SKIL SLAIN2 SLC17A3 SLC1A5 SLC25A14 SLC35D1 SLC35F2 SLC3A1 SLC60A2 SLC7A2 SLC7A5 SLCO1B1 SMPD1 SMPD2 SNAP91 SNAPIN SNRNP27 SNRPD3 SNRPF SON SOX11 SP140 SP3 SPAST SPN SPRY1 SRPRA SSB STAR STAT4 STAT6 STK17B SUCO SUMO1 SYNJ1 SYNJ2 TAB2 TAF11 TAF15 TATDN1 TAX1BP1 TBCA TERF2 TES TGFBR2 TIAM1 TIMM44 TLE4 TLE5 TMEM176A TNFAIP1 TNFRSF10B TNFSF10 TONSL TOX4 TPD52L2 TPP1 TPST2 TPT1 TREX1 TRIM14 TRIM16 TRIM55 TRIM8 TRIP11 TRPV1 TSEN15 TUBA4A TXNRD1 UBA1 UBA2 UBA7 UBAP1 UBE2A UBE2D2 UBE2I UBE2V2 UBL5 UROD USP15 USP38 USP9Y UVRAG VASP VGLL1 VPS26A WDR18 WIPF1 WWP2 YAE1 YARS1 YES1 YTHDF2 YWHAZ ZC3H15 ZC3HAV1 ZER1 ZKSCAN5 ZNF189 ZNF20 ZNF71 ZPR1 ZWINT

Column: 41598_2024_73003_MOESM5_ESM.xlsx-Table_S3-Unnamed_10
Genes (8): ATP1B1 EIF4E NCOA2 PARN PIGK PLEKHA1 PTPN22 SMPD1

Column: 41598_2024_73003_MOESM5_ESM.xlsx-Table_S3-Unnamed_12
Genes (678): ABCB7 ABCC4 ACADM ACAT1 ACAT2 ACTL6A ACTN4 ADAM8 ADAM9 ADCY8 ADD3 ADGRB2 ADK AFDN AGAP1 AIP AKR1A1 ALAS2 ALDH18A1 ALDH8A1 ALDOC ALG6 ALKBH1 AMY2A ANXA5 AOC3 AP2B1 AP3S2 API5 APPBP2 ARAP2 AREG AREL1 ARFGAP1 ARHGAP6 ARHGEF7 ARID3B ARID4B ARL1 ARL6IP5 ARMC8 ARTN ASAH1 ASAP1 ASH2L ATF6 ATG14 ATG7 ATP11B ATP2A1 ATP2B1 ATP5MF ATP6AP2 ATP6V0C ATP6V0E1 ATP6V1B2 ATPAF1 ATXN3 ATXN7 AURKB B3GALT4 B4GALT4 BACH2 BCAR3 BCAS4 BCL2L1 BCL2L13 BCL7B BCL9 BDP1 BEND3 BEX2 BHMT2 BICRAL BID BLMH BLTP1 BMI1 BNIP2 BRAP BRWD1 BTD BZW1 C1QB C1QTNF4 C4A CA14 CA6 CALU CAMSAP3 CARD11 CASK CBFB CCDC47 CCDC6 CCL24 CCND1 CCND2 CCNE2 CCNG2 CCNI CCR1 CCS CD164 CD2AP CD3D CD44 CD53 CD59 CD86 CDA CDC16 CDC42SE1 CDC5L CDK11A CDK14 CDK7 CDKL5 CDKN1A CEBPG CENPB CETN2 CETN3 CFHR3 CGGBP1 CHKB CHMP1A CHMP1B CHN1 CHRNA2 CHRNA6 CIDEB CILP CLCNKB CLEC4A CLIC1 CLIC4 CLPX CNIH1 CNTNAP3 COL16A1 COL5A2 COPA COPS2 COPS3 COPS8 COQ2 COX7A2L CPD CRK CRLF1 CRYZ CTDSPL2 CTNNBL1 CTSF CTSH CTSL CUL5 CYFIP2 CYP3A43 DBNL DCTN3 DDX18 DDX20 DDX21 DDX52 DEK DELE1 DENND4A DGKD DIMT1 DISC1 DLG2 DMTN DNAJA1 DNAJA3 DNAJB11 DNAJB6 DNM1L DNTTIP1 DPM1 DPYD DSG1 DUT DYRK1A EAPP ECHS1 ECI1 EEF1A1 EGLN1 EHD4 EIF2AK3 EIF2B3 EIF2S3 EIF3C EIF3G EIF3J EIF3L EIF3M EIF4A1 EIF4G2 EIF6 ELL2 ELN ELOA EMP2 EP300 EPB41L4B EPC1 EPM2A EPRS1 ERG28 ERH ERO1A ETFB ETFDH ETS2 EXOSC3 FAM149B1 FAM234B FAM3C FASTKD2 FBL FBXO21 FCAMR FCRL3 FGF6 FOXA2 FYN FZD6 GABARAP GABPB1 GALNT3 GCN1 GFPT1 GGCX GJA8 GLIPR1 GMEB1 GNL2 GNPAT GNS GOLIM4 GOLPH3 GPAA1 GPX4 GPX7 GRIK3 GTPBP8 H3C6 HDAC8 HERC1 HERC3 HIC1 HLA-A HLA-B HMG20A HMGA1 HMGB2 HMGCR HMGN4 HNRNPAB HOOK2 HOXA2 HOXC6 HRH1 HSD17B7 HUWE1 HYCC1 HYPK IDI1 IDI2 IDO1 IER3IP1 IFNGR2 IGFBP2 IKBKB IL17RA IL1RAP IMPA1 IMPDH2 IMPG1 ING3 INPP1 INPP5B IP6K2 IQGAP1 IRS2 ITGAM JAG2 KCNH6 KCNJ6 KCNK5 KCNMB3 KDELR2 KDSR KHNYN KHSRP KIAA0232 KIAA1143 KIDINS220 KIF13B KLK1 KLK8 KPNA1 KPNA2 KPNB1 KRT86 LAIR2 LAMTOR2 LARP7 LEPR LETM1 LGALS2 LGALS8 LIN37 LMO4 LRRC2 LSM1 LTA LUC7L3 MACF1 MALT1 MAN2A1 MAP2K3 MAP3K1 MAPKAPK5 MBIP MCM5 MCTS1 MED17 MESD MICU1 MKRN1 MNT MOB1A MOSPD1 MPHOSPH10 MPHOSPH6 MPPED1 MRPL30 MRPS18A MRPS26 MSMO1 MSN MTIF2 MTMR1 MTMR6 MTMR8 MTO1 MUC4 MVK MYD88 MYNN MYRF NAE1 NAP1L3 NCBP1 NCOR2 NDUFA5 NDUFB9 NDUFS1 NDUFS2 NDUFS6 NEDD8 NET1 NFKBIA NFKBIE NFKBIZ NFYB NINJ1 NLGN3 NMRAL1 NOP56 NPC1 NR1D1 NR4A1 NRIP1 NUMBL NUP58 OAT OBP2B ODC1 ODF2 ORMDL2 OS9 OSM OSTM1 P2RX1 P2RX6 PA2G4 PABPC1 PAK1 PAK6 PAPOLA PAX6 PBRM1 PCCB PCDHB2 PCMT1 PCNT PDCD6IP PDCD7 PDE7A PDGFA PDHB PDIA3 PDLIM5 PEA15 PER1 PER2 PEX19 PGGT1B PHB1 PHLDA3 PICALM PIGA PIGB PIGK PIK3CA PLEKHA4 PLS1 PLVAP PMPCB POFUT1 POGLUT1 POLR3C POLR3G POMT1 POU4F2 PPARD PPFIA1 PPIA PPIF PPIH PPM1B PPOX PPP1CC PPP1R11 PPP2R5A PQBP1 PRC1 PRDM4 PRG2 PRICKLE3 PRKDC PRMT5 PRPF3 PRSS22 PSMA1 PSMA2 PSMC5 PSMD8 PSME2 PSPH PTDSS1 PTER PTGER4 PTP4A1 PTPN22 PTPRE PTTG1IP PWP2 QPCT QSOX1 RAB33B RAB34 RAB3GAP2 RAB5A RAD1 RALA RALY RAP1A RB1 RBAK RBKS RBM7 RENBP RFX3 RFXANK RHBG RHEB RHOA RIPK1 RNF2 RNF26 RPGRIP1 RPL27A RPL3 RPL7A RPL9 RPP30 RPS11 RPS15 RPS15A RPS28 RRAGA RRM1 RRM2 RSPH6A RTCA SCAMP3 SCFD1 SCNN1G SCO1 SDCBP SDF2 SDHA SEC22B SEC61B SEC62 SEL1L SELENOK SEMA4F SENP2 SERF1A SERPINA2 SERPING1 SERTAD1 SETD2 SFTPD SH3BGRL SH3GLB1 SIAH1 SIRT5 SKI SKIL SLC12A6 SLC16A3 SLC27A2 SLC2A3 SLC31A2 SLC33A1 SLC34A1 SLC35A3 SLC45A1 SLC6A12 SMARCC1 SMC3 SMN1 SNAP91 SNRNP40 SNU13 SNX6 SNX8 SOAT1 SOX11 SOX3 SPAST SPINT2 SPOCK1 SPON2 SPTAN1 SPTBN5 SRF SRP54 SRP72 SRSF10 SRSF5 SS18 SSR2 SSR4 STK17A STMN1 STX1A STXBP3 SUCO SUV39H1 SYNJ2 TAB2 TAF1B TAF9 TARDBP TATDN1 TBX2 TCERG1 TCF4 TDG TDP2 TERF2 TFAM TIAM2 TIMM17A TIMM44 TINAG TM7SF2 TM9SF2 TMBIM6 TMEM94 TMEM97 TMPO TMPRSS4 TNF TNFRSF10B TNFRSF1A TNNC1 TOGARAM1 TOMM70 TOPORS TPD52L2 TPM4 TPP2 TRA2A TRAF1 TRAPPC10 TRAPPC3 TRAT1 TRB TRIM10 TRIM23 TRPC7 TRPM7 TRPV1 TSGA13 TSPOAP1 TTC1 TTC3 TTN TTYH1 TUBA4A TULP4 TXLNA UACA UBA2 UBA3 UBAP1 UBC UBE2D1 UBE2V2 UCHL3 UFL1 USP1 USP15 USP16 USP25 UTP6 VAMP3 VAMP5 VAMP8 VASP VAV3 VDAC3 VEGFA VPS41 VPS8 VTN WASHC4 WDR4 WDR6 WRN WWP2 XPNPEP1 XPR1 XRCC5 YAE1 YAF2 YME1L1 YTHDF2 YWHAE YWHAZ ZC3HAV1 ZER1 ZFP36 ZFR ZGPAT ZMAT3 ZMYM4 ZMYND11 ZNF133 ZNF148 ZNF160 ZNF20 ZNF200 ZNF24 ZNF267 ZNF275 ZNF43 ZPR1

Column: 41598_2024_73003_MOESM5_ESM.xlsx-Table_S3-Unnamed_14
Genes (18): ADK ARFGAP1 CD86 CTSF ETFB IGFBP2 ING3 KPNA2 MYNN NET1 PIGK PTPN22 SEL1L SENP2 SH3GLB1 SPON2 UBE2D1 USP16

Column: 41598_2024_73003_MOESM5_ESM.xlsx-Table_S3-Unnamed_16
Genes (44): BIRC3 CCL1 CCL4 CD69 CD83 CDKN1A CSF2 DDIT3 DUSP2 DUSP5 GZMB IER3 IL2 IL3 JUND KLF10 LAT LCP2 LTA LTB MSX1 NAB2 NFKB1 NFKBIA NINJ1 NPDC1 NR4A1 PHLDA1 PIK3C2B PPP1R16B RELB RUNX3 SCG2 SLC7A5 STARD4 TNF TNFAIP3 TNFRSF4 TPST2 VGF XCL1 XCL2 ZFP36L1 ZYX

Column: 41598_2024_73003_MOESM5_ESM.xlsx-Table_S3-Unnamed_20
Genes (25): BCL2A1 BMP1 CD69 CD82 CDKN1A CSF2 DUSP2 DUSP5 GZMA IER3 IL16 IL3 LCP2 LTB NR4A1 PIK3C2B PRDX1 SCG2 SLC2A3 TMSB4X TMSB4Y TNFAIP3 XCL1 XCL2 ZFP36L1
